Paper: PMC8960819
Source: Rummagene, which extracts columns of genes from supplementary tables. Genes are given as human symbols even where the study used another organism, and not in the table's order.

Column: 41467_2022_Article_28973.nxml--Unnamed_1
Caption: childhood and adult onset asthma (COA and AOA, respectively) in the UK Biobank population (**1**)  AOA and COA nasal epithelium TWAS genesGeneLOC115110RIIAD1MRPL9LINGO4FLG-AS1FCER1GIL1R2SLC9A4RFTN2NEU4CCDC66EAF2SLC15A2RUVBL1TIPARPFAM114A1NFKB1IL7RLOC553103SLC22A5SEPT8RGS14ITGB8JAZF1ERMP1HHEXWBP1LSYT13MYO7AAAMDCRPS26NABP2SPPL3ABCB9CDK2AP1BAHD1CHP1OIP5-AS1ITPKAIQGAP1DEXINSMCE1IL4RATP2A1LINC00672MED1STARD3PGAP3ERBB2GRB7IKZF3GSDMBGSDMAPSMD3MED24RARA-AS1STAT5AHEXIM1SPATA32LRRC37A4PLOC644172MGC57346CRHR1-IT1MAPTKANSL1KANSL1-AS1LRRC37AZNF652SPOPSMAD4POLIMUC16FOXA3STMN3LIME1RANGAP1TOB2PHF5AXRCC6C22orf46MEI1IL18R1D2HGDHGAL3ST2TSLPPDLIM4MIR3936RAD50BACH2IL33RAB5BUBAC2-AS1UBAC2REREZDHHC18LOC100130476C7orf26MUC2MUC5ACFADS1SIK2HDAC7
Genes (88): PHF5A, JAZF1, FAM114A1, SEPTIN8, SMAD4, RGS14, SLC9A4, GRB7, MAPT, BAHD1, MYO7A, MED24, PSMD3, MUC5AC, CCDC66, LASP1NB, PDLIM4, HHEX, SPOP, RFTN2, MUC16, MEI1, POLI, ABCB9, GSDMA, DEXI, IQGAP1, TSLP, MUC2, IL33, SYT13, IL4R, NFKB1, CDK2AP1, STARD3, NABP2, TOB2, SLC15A2, IL18R1, XRCC6, SPATA32, FOXA3, GAL3ST2, WBP1L, KANSL1, RAD50, ZDHHC18, ERMP1, PGAP3, FADS1, UBAC2, MRPL9, RAB5B, IL7R, D2HGDH, STAT5A, MED1, LINGO4, RANGAP1, NEU4, RUVBL1, LRRC37A, RPS26, HDAC7, GSDMB, ERBB2, HEXIM1, IKZF3, RERE, SPPL3, AAMDC, TIPARP, IL1R2, INTS15, ATP2A1, FCER1G, BACH2, EAF2, SIK2, CHP1, ITPKA, SLC22A5, STMN3, LIME1, ITGB8, ZNF652, RIIAD1, NSMCE1
